Paper: PMC5432365
Gene lists read by software from the paper's tables and supplementary files (Rummagene). Names were converted to human gene symbols, whatever the organism studied; row order is not kept.

Column: oncotarget-08-27645-s001.docx-4-1_or_2_allele_mismatches
Caption: search and selection was illustrated in Figure 1. The search strategy was showed in **Supplementary Table 1**
Genes (6): HLA-B HLA-DRB1 HLA-A HLA-DPB1 HLA-C HLA-DQB1
